Paper: PMC4226763
Source: Rummagene, which extracts columns of genes from supplementary tables. Genes are given as human symbols even where the study used another organism, and not in the table's order.

Column: supp_kfu153_toxsci-14-0062-File013.xls-Differentially_expressed_genes-Unnamed_2
Caption: Supplementary Data
Genes (1156): ABCA7 ABCB9 ABCD3 ABCE1 ABCG2 ABHD12 ABHD2 ACAA1 ACACA ACAD8 ACADSB ACAN ACBD3 ACOX1 ACTA2 ADAM23 ADGRA2 ADO AEN AFAP1L1 AGA AGBL5 AGRN AHNAK AK1 AKIP1 AKR1B10 AKT2 ALDH9A1 ALMS1 AMMECR1 AMPH AMZ2 ANAPC1 ANAPC5 ANK2 ANKRA2 ANKRD10 ANKS6 ANP32B ANP32E ANXA4 AP3D1 AP3S1 AP4E1 APAF1 APBB2 APIP APLP2 APOBEC3C APOBEC3G ARAP2 ARCN1 AREG ARFRP1 ARHGAP19 ARHGAP20 ARHGAP27 ARHGEF5 ARID1A ARL5B ARL8B ARMCX3 ARMCX5 ARSD ASAH1 ASAP1 ASCC3 ASF1A ASTE1 ASTN2 ATF1 ATF3 ATG16L2 ATG2A ATG4B ATOSA ATP5F1E ATP6AP2 ATP6V0E1 ATP6V1D ATP6V1E1 AZIN1 B3GAT2 BANF1 BBC3 BBS4 BCAR1 BCAS2 BCAS4 BCAT1 BCCIP BCDIN3D BCL10 BCL11A BCL2L1 BEND6 BICRAL BIRC3 BLCAP BLOC1S2 BLVRA BLZF1 BMAL2 BMP2 BNC2 BORCS7 BPNT1 BPTF BRK1 BRMS1L BSCL2 BTF3L4 BTG2 BTG3 C10orf88 C11orf24 C11orf96 C17orf75 C1orf226 C1orf50 C21orf91 C2CD5 C3orf62 C6orf136 C9orf85 CACYBP CALB2 CALML4 CAMKK1 CAPN5 CAPRIN1 CARM1 CARS1 CASK CBX5 CCDC12 CCDC121 CCDC136 CCDC148 CCDC30 CCDC90B CCNG1 CCNK CCS CD109 CD1D CD33 CD44 CD46 CD82 CDC42BPA CDCA7 CDH10 CDH4 CDIP1 CDK4 CDKN1A CDKN2C CDKN2D CDV3 CEACAM1 CEBPD CEP104 CEP41 CEP85L CERS5 CERS6 CES2 CFAP45 CFHR4 CHURC1 CILK1 CITED2 CLDN12 CLK2 CLN8 CLP1 CLPP CLSTN2 CMBL CMTM7 CNOT7 CNPY2 COL13A1 COL5A2 COL7A1 COPB1 COPS8 COQ2 COQ6 COQ7 CPLANE1 CPM CPTP CREB3 CREB5 CREBZF CREG1 CRLS1 CROT CRTAP CRY1 CRYZL1 CSMD3 CSNK1G1 CSPG4 CSTA CSTB CTBP2 CTSV CTU2 CUBN CUL3 CUTC CYFIP2 CYGB CYP2J2 CYS1 CYSRT1 DAG1 DAPK1 DAZAP1 DAZAP2 DCP1B DCPS DCUN1D3 DCUN1D4 DDB1 DDB2 DDOST DDX47 DDX5 DDX51 DENND1A DERA DESI2 DGKA DHFR DHRS2 DHRS7 DIMT1 DIS3L DLAT DLG1 DMD DMKN DNAAF2 DNAAF5 DNAI3 DNAJC16 DNAJC2 DOCK11 DPH3 DRAM1 DRAXIN DRC3 DSE DSG2 DTD2 DTNA DUS4L DUSP11 DUSP12 DUSP14 DUSP3 DUSP6 DUT DYNC1LI1 DYNLT3 DYRK3 E2F8 EAF1 EBI3 EDEM2 EEA1 EEIG1 EHBP1 EI24 EIF2S2 EIF3L EIF4A3 ELMO1 ELOVL2 ELP5 EMC1 EMC7 EMG1 EMP1 ENOX2 ENSA EPB41 EPHA4 EPHB3 EPS8L2 ERBIN ERCC5 ERI1 ERLEC1 ERN1 ESYT2 ETS2 EXOC7 EXOSC5 EXOSC7 EXOSC8 EXT2 F2RL2 FADS3 FAM13C FAM167A FAM168A FAM171A1 FAM171B FAM20B FAM50A FANCI FAS FBF1 FBL FBXL18 FBXO22 FBXW2 FBXW7 FCHSD2 FCRLA FDXR FETUB FEZ1 FGFRL1 FH FHL2 FJX1 FKBP5 FLOT1 FLVCR1 FNIP1 FOXA2 FRMD4A FRMD8 FRS2 FUCA1 GABPB1 GADD45A GAL3ST4 GALNS GALNT14 GALNT6 GAREM1 GART GATA2 GDF11 GDF15 GDNF GGCX GGT1 GINS2 GJB2 GLI2 GLIPR1 GLRX3 GM2A GNAI1 GNAS GOLGA8A GOLGA8H GOLIM4 GOSR2 GPATCH2 GPATCH2L GPC1 GPCPD1 GPR153 GPR161 GPR37 GPR87 GPSM1 GPSM2 GRAMD2B GREB1 GRHL3 GRIN2C GRN GSKIP GSTT2 GTF3C2 GXYLT1 GYG1 GZF1 H1-0 H1-10 H2AZ2 H2BC11 H3-3B H4C11 H4C3 HADHA HAGH HAUS1 HDGF HELLS HELZ2 HES2 HES6 HEY1 HGSNAT HHAT HIC2 HIF1AN HIGD1A HIP1R HIRIP3 HIVEP3 HK2 HLA-DMA HMGB1 HNRNPA0 HNRNPA2B1 HNRNPA3 HNRNPD HNRNPDL HNRNPH3 HNRNPR HNRNPU HNRNPUL1 HOXB2 HOXC13 HOXD11 HSDL2 HSPA12A HYCC2 ICAM2 ICE1 IDI1 IER5 IFI30 IFIT3 IFT20 IFT54 IGF1R IGF2BP1 IGFL2 IKBIP IKBKB IL10RB IL12A IMP4 ING5 INKA2 INPP1 INPP4A INPP5D IP6K2 IQCK IRF2BPL ISCU ITFG1 ITGB1BP1 ITPRID2 JADE1 JAZF1 JUNB KARS1 KATNB1 KCMF1 KCP KCTD11 KDELR3 KDM1A KDM3B KDM4B KHDC1 KIAA1549L KIF15 KIF3B KIF5C KIF9 KITLG KLHL20 KLHL27 KLHL7 KPNA1 KRT17 LACC1 LAMP1 LAMP2 LANCL2 LAPTM5 LARP1B LARP7 LATS2 LBR LCE1B LCE1E LDAH LEAP2 LGALS13 LGMN LIG4 LIMK2 LITAF LMAN2 LNP1 LOC102724197 LONP1 LRATD1 LRATD2 LRP1 LRP10 LRP8 LRPAP1 LRPPRC LRRC8D LRRCC1 LSM2 LSM6 LTA4H LUC7L2 MAGEA11 MAGI1 MALSU1 MAMDC2 MAP2K6 MAP3K20 MAPK11 MAPK9 MARK4 MAST3 MAST4 MAZ MCC MCM2 MCM3 MCM5 MCM6 MCM7 MCMBP MCUB MDGA1 MDM2 MED19 MED23 MED27 MED29 MEF2A MEGF6 MEI1 MEIS2 MERTK METTL17 METTL21A METTL8 MGAT4A MGAT4C MGRN1 MICALL2 MIGA1 MIMS2 MINDY3 MIOS MKNK1 MKRN1 MLLT6 MMD MORC4 MOSPD1 MPV17L2 MR1 MROH1 MRPL10 MRPL42 MRPL48 MRPL49 MRPL54 MRPL57 MRPL9 MRPS5 MRPS6 MSH2 MSH6 MSX2 MTF1 MTLN MTURN MVB12B MXD3 MXD4 MYC MYO5A MYO6 NAA15 NACC2 NATD1 NAV1 NAV3 NCOA4 NCSTN NDRG3 NDUFAF2 NDUFAF4 NECAP2 NECTIN3 NECTIN4 NEFL NELFCD NELL2 NEU1 NEURL1B NFATC3 NFIB NFKBIE NICN1 NINJ1 NIPBL NKAPD1 NKX3-1 NMNAT1 NOAZFP NOPCHAP1 NOTCH1 NPDC1 NPL NPM1 NPM3 NPR2 NPRL3 NPTXR NR2F2 NRBF2 NREP NRF1 NRM NSD2 NSFL1C NSG1 NSMAF NSMCE4A NT5C NT5C3B NTAN1 NTPCR NUBP1 NUCB2 NUDC NUDT14 NUFIP1 NXN OAF OAS2 OPA1 OPN3 OPTN OSBPL10 OSBPL6 OSTM1 P4HA2 PABPN1 PACSIN3 PAG1 PAICS PALLD PANK1 PANK2 PAPLN PAPSS2 PAQR4 PARD6G PARP10 PAWR PBLD PCBP1 PCF11 PCIF1 PCLO PCNA PCNP PCYOX1 PDE11A PDHA1 PDLIM1 PDLIM7 PDPK1 PDS5B PERP PEX26 PFDN2 PFDN6 PGAP1 PGBD2 PGF PGPEP1 PGRMC1 PHEX PHF19 PHLDA3 PHLDB3 PHPT1 PHYH PI4K2A PICALM PID1 PIF1 PIGX PKNOX1 PLAAT1 PLCL2 PLCXD2 PLEKHF1 PLEKHG1 PLK3 PLP2 PLPP1 PLSCR1 PLXNA1 PLXNB2 PM20D2 PMP22 PNISR PNPO POGK POGLUT1 POLA1 POLB POLH PPAN PPIC PPIG PPM1A PPM1D PPME1 PPP1R14B PPP1R14C PPP2R5B PPP3CB PPP4R3B PRDM11 PREP PRICKLE1 PRKAB1 PRKAB2 PRKCZ PRKD3 PRKX PRMT3 PROCR PRP4K PSIP1 PSMA1 PSMC1 PSME3 PSTPIP2 PTK7 PTP4A1 PTP4A2 PTPRU PUM2 PXMP4 PYROXD1 RAB11A RAB18 RAB1A RAB29 RAB4A RAB5B RAC1 RACK1 RAD21 RAD23A RALGAPB RALGDS RAMAC RAN RANBP10 RAP2B RBBP4 RBBP6 RBFA RBFOX2 RBM12 RBM15 RBM18 RBM27 RBM33 RBM39 RBMX RBPMS2 RC3H2 RCBTB1 RDH11 REPIN1 RETREG2 RETSAT REV3L REXO2 RFLNB RGS5 RHPN2 RIC1 RNASET2 RNF111 RNF114 RNF144B RNF19B RNF213 RNF220 RPF1 RPGR RPL23 RPL29 RPL3 RPL4 RPLP1 RPS27 RPS27L RPS6KA1 RPS9 RRAS2 RREB1 RRM2B RRN3 RRP7A RSRC2 RTN4IP1 RUFY2 RXRA S1PR1 SACS SAGE1 SAMHD1 SAMM50 SAR1A SART3 SAT1 SCAMP3 SCARA3 SCD SCFD2 SCIN SCPEP1 SDC2 SDCCAG8 SEC22A SEC22B SEC24A SEC31A SEH1L SEMA3G SERBP1 SERPINB5 SERTAD1 SERTAD4 SESN1 SESN2 SET SFI1 SFN SFPQ SFRP1 SFXN4 SGCB SHANK3 SHC4 SHMT2 SHTN1 SIL1 SIPA1L2 SIX4 SKP2 SLAMF7 SLC10A3 SLC12A7 SLC25A15 SLC25A20 SLC25A30 SLC25A37 SLC25A45 SLC26A11 SLC30A1 SLC30A3 SLC35D1 SLC35E1 SLC35E3 SLC35G2 SLC37A4 SLC40A1 SLC43A2 SLC48A1 SLC4A11 SLC60A1 SLC66A3 SLC6A15 SLC7A2 SLC8A1 SLC9A1 SLFN5 SLK SMAD1 SMC3 SMIM29 SMNDC1 SMS SMURF2 SNAP23 SNAP47 SNF8 SNN SNRPA SNRPD1 SNRPF SNX27 SNX7 SOCS4 SORBS1 SORL1 SP1 SPAG9 SPATA18 SPC25 SPIN1 SPTBN1 SPTSSA SPTY2D1 SRA1 SRD5A1 SREBF1 SRGN SRSF1 SRSF4 SRSF7 SSX2IP ST13 ST3GAL3 STAG1 STARD10 STARD8 STAT2 STAT3 STAU2 STEAP1 STING1 STK17A STK17B STK24 STOM STON2 STRADA STX12 STX6 STXBP1 STXBP5 STYX SUGCT SULF2 SUPT7L SUSD6 SVIP SWAP70 SYNCRIP SYNE2 SYNGR2 SYNGR3 SYNRG TACC2 TAF12 TAF3 TAL1 TAMM41 TAP1 TARDBP TARS3 TBL1X TBL1XR1 TCF3 TCP11L1 TCTN3 TENT5A TENT5C TEP1 TERT TFDP1 TGFA TGFBR1 TGFBRAP1 TGS1 THADA THAP6 THOC1 THOC6 TIGAR TIMM13 TIMM17B TIMMDC1 TIPARP TLCD4 TLE4 TLN1 TLR3 TM7SF3 TM9SF1 TMCC1 TMED4 TMEM117 TMEM120B TMEM150C TMEM167A TMEM217 TMEM263 TMEM39A TMEM39B TMEM47 TMEM80 TMEM97 TMEM9B TMPO TMSB10 TMSB15A TMTC4 TNFRSF14 TNFSF9 TNRC18 TOB1 TOR1A TOX2 TP53I3 TP53INP1 TRADD TRAF1 TRAF4 TRANK1 TRAPPC6B TRDMT1 TREM2 TREML1 TRERF1 TRIAP1 TRIM21 TRIM22 TRIM24 TRIM3 TRIM32 TRIM5 TRIML2 TRIOBP TRMT112 TRPC3 TSEN15 TSEN2 TSGA10 TSPAN12 TSSK1B TST TTC1 TTC12 TTC27 TTC3 TTC32 TUBGCP4 TUSC2 TWIST2 TXNDC15 U2SURP UBE2F UBE2J1 UBE2W UBE3A UBE4A UBLCP1 UBQLNL UBR1 UBTF UHMK1 ULBP2 UNC13B UNG UPF3A UQCC3 UQCRB USP13 USP3 USP53 USP7 UTP18 VARS1 VBP1 VKORC1L1 VPS4B VTI1A VWCE WDR12 WDR25 WDR37 WDR4 WDR76 WDR89 WEE1 WFS1 WRNIP1 WSB1 XPC XPOT XRCC5 YAP1 YARS1 YBX3 YIPF1 YY1AP1 ZBED3 ZBTB11 ZBTB14 ZC3H7A ZCCHC8 ZDHHC13 ZDHHC14 ZDHHC24 ZDHHC6 ZFTRAF1 ZFX ZFYVE1 ZHX3 ZKSCAN5 ZMAT3 ZMYND11 ZMYND8 ZNF106 ZNF14 ZNF211 ZNF219 ZNF22 ZNF260 ZNF268 ZNF274 ZNF331 ZNF337 ZNF383 ZNF385A ZNF385B ZNF426 ZNF432 ZNF438 ZNF441 ZNF462 ZNF511 ZNF561 ZNF564 ZNF585A ZNF623 ZNF625 ZNF654 ZNF672 ZNF765 ZNF79 ZNF813 ZNF92 ZNFX1 ZSCAN25 ZYX
